Source: Rummagene, which extracts columns of genes from supplementary tables. Genes are given as human symbols even where the study used another organism, and not in the table's order.

Genes (5): TNFSF11 TNFRSF11B GAPDH MT-CO2 TRPV4
Column: mmr-21-05-2113.nxml--mRNA
Caption: was used to calculate the fold-change of mRNA (23). Primers used are listed in **Table I**  Sequences of primers used in the present studyRANKLOPGCOX2Piezo1TRPV4GAPDH

Paper: PMC7115221
